Paper: PMC5480027
Gene lists read by software from the paper's tables and supplementary files (Rummagene). Names were converted to human gene symbols, whatever the organism studied; row order is not kept.

Column: BMRI2017-9620870.nxml--Gene_symbol
Genes (11): ABL1, APAF1, BCL2, BRAF, CTLA4, DNMT1, DOT1L, EZH2, HDAC9, MGMT, PRAM1
